Paper: PMC9152369
Gene lists read by software from the paper's tables and supplementary files (Rummagene). Names were converted to human gene symbols, whatever the organism studied; row order is not kept.

Column: ECAM2022-6707811.nxml--Gene_name
Caption: EGFR, AKT1, SRC, HRAS, and CASP3; the detailed related topology information is shown in **Table 5**  Relevant topological information of 15 key targetsSRCAKT1EGFRHRASHSP90AA1MAPK8IGF1RHOANOS3ARESR1ALBPTPN11PRKACACASP3
Genes (15): AKT1 ALB AR CASP3 EGFR ESR1 HRAS HSP90AA1 IGF1 MAPK8 NOS3 PRKACA PTPN11 RHOA SRC
